Paper: PMC4726092 (part 11 of 13)
Gene lists read by software from the paper's tables and supplementary files (Rummagene). Names were converted to human gene symbols, whatever the organism studied; row order is not kept.

Column: srep19429-s4.xls-tg-go-Unnamed_22
Caption: Supplementary dataset 3
Genes (87): ACADVL, SYT9, ACTN1, PLEKHG1, CTNNA1, MMP13, SAA4, PRKACG, KCNJ1, APOC1, SCARF1, GRM7, NPC1, AGTR1, RNF180, APOM, APOBR, KCNB2, APOB, ZP3, SCYL2, GPIHBP1, PPARGC1A, DDX25, AKT2, TSPO, FGB, PDLIM5, LIPE, TIPARP, LPAR1, MTTP, GRIN2B, PLA2G5, C1QTNF7, ENTPD4, LPA, SHC3, KCNMB2, F2R, ABR, CUL3, CTDNEP1, CHKA, RAPGEF3, JPH3, ARNT, GNAI2, OSBPL1A, CLEC4M, ABCG5, KCNH3, LDLRAP1, CAB39L, SERPINA10, MYO5B, LIMK1, BICD1, NR1H3, KCNQ1, SYNJ2BP, PDE1C, APOC2, APOA2, SOCS3, DRD2, P2RX7, ELOVL5, PTK2B, GRID1, ADORA1, GPM6A, LIPC, CACNG2, SCARB1, IRS1, SEMA4F, VEGFA, SPOCK3, FGF2, FBXO2, PRKACB, INS, FITM2, PNPLA2, CETP, BCAN

Column: srep19429-s4.xls-tg-go-Unnamed_23
Caption: Supplementary dataset 3
Genes (88): PIGX, ELOVL5, APOA2, MLXIPL, APOC2, ABCC8, SMPD4, LIPC, CACNB2, GREM1, ADAP1, GRIN2B, PRKACB, PSD3, HIP1, SCN1A, HMGA2, QSOX1, RAB5B, JUP, SH3D19, PRDX5, SREBF1, PLA2G2A, SELP, GIP, CACNA1B, NECTIN2, SPOCK3, VTN, FITM2, LIPE, TNFSF4, PNPT1, GRID1, ITGB1, APOB, VLDLR, PDE2A, PSAP, ATP11B, KCNAB1, FABP1, SGMS1, MMP8, TNR, TNXB, NDRG1, TNF, KCNMA1, GJA1, LIPG, ELMO1, ACADL, CDK1, APBB2, SCN2B, SORBS1, GPR55, ABHD5, PTH, APOH, JPH2, ARHGEF15, SRSF9, IL1B, MGLL, LCAT, CAV3, MMP19, AHI1, ITPR2, CHKB, CACNG2, APOC1, DGAT1, NAV2, KCNQ1, ABCG4, CHRNA1, KCNJ6, MTTP, APOM, HAPLN1, NPNT, TRPM6, ASIC2, DNAJA1

Column: srep19429-s4.xls-tg-go-Unnamed_24
Caption: Supplementary dataset 3
Genes (86): KCNJ6, FGFR4, FDX1, ST3GAL6, RAC1, ABHD5, CTNNAL1, NOTCH1, PLD2, TNF, AGTR1, APOC1, SRSF7, MMP1, APOLD1, IL1B, HSPB1, RSPO1, TBC1D2, DRD2, ADCY2, AGMO, SUSD2, PNPLA2, ATP11A, RELN, NUMB, AKT1, BMP4, MMP9, CACNA1B, SNCA, DISC1, DRD4, APOE, VAV3, MGLL, APOA2, FCN1, PRDX2, EPO, CBL, PPARG, APOB, LPCAT1, FABP5, IGF2, SARAF, CCNB1, GPM6A, SOAT1, EHHADH, HMBS, CRP, MSR1, CACNB2, MTTP, SAA1, KCNH8, DOCK5, TRIM27, APOC2, HAPLN2, RREB1, ATP2B2, CD74, MTDH, PPARD, CREB1, COL18A1, ABCG1, EZR, PITPNA, PDGFRB, CHST4, KCNQ1, STUB1, MLXIPL, KCNJ1, PLA2G4A, ADRA2A, AADAC, KCNJ5, RASGRF1, GRIK3, APOM

Column: srep19429-s4.xls-tg-go-Unnamed_25
Caption: Supplementary dataset 3
Genes (84): GRIN2A, OLR1, APOC2, ABCA1, RALA, BMP6, LANCL1, LONP2, APOA2, MYF6, PTGS2, MMP10, LDLRAP1, ATP8B4, ATP8A1, ITPR3, ST3GAL1, APOC1, DKK1, WWP2, DOCK8, GRM7, PRDX6, MTTP, RIN2, DGAT2, ATP9B, KCNAB1, LILRB2, ITGAV, INS, ST3GAL6, PPP1CC, KCNJ11, THRSP, PPT1, GPR12, VHL, NF1, LIPG, KCNB2, TEK, CDH2, ADIPOQ, LPCAT1, LIPC, MSR1, SYNJ1, HPR, SEMA4F, GFUS, HHEX, NRF1, ACOX1, SLC30A6, STAB2, CACNB3, CHRNA1, PTPA, VPS11, VANGL2, PCSK9, PSEN1, LPAR1, INSR, HIF1A, NR5A2, GIMAP5, LPIN1, ABHD5, LAMA1, GRIP1, VLDLR, NID2, ITPR2, NR1H2, TNXB, KCNJ6, PPARA, GPM6A, ACTN4, KCNJ1, CTNNA3, DPH3

Column: srep19429-s4.xls-tg-go-Unnamed_26
Caption: Supplementary dataset 3
Genes (87): PRDX1, VEGFA, CTNNAL1, KCNB2, KCNU1, CHRNA3, ANXA1, ARNT, SERPINA5, APOE, ADCY5, CXCL12, P2RX6, DGAT1, FKBP1B, LPIN1, GPIHBP1, MLXIPL, NLGN1, NR1H3, ITGAL, VLDLR, CLU, ERBIN, KCNAB1, KCNMA1, CD2, GNAI2, ARHGEF12, SCAP, PDE1C, SAA2, APOA2, CYP17A1, DRD2, NR3C1, CACNG2, ATP9A, SOX18, COL5A1, PRKACG, SMG1, CAMK2B, PLCE1, PDIA5, ST8SIA3, BMP4, APOL5, IFNA2, MTOR, ADRA2A, MNAT1, MMP13, VAV2, CHRNA1, ST3GAL1, APC, HNF4A, ANKRA2, INS, CCL21, AAK1, SCARB1, CCL5, CAV3, CALM2, SOX15, APOC1, ARHGDIG, AGTR1, SCN1A, ASIC2, BMP6, AADAC, CACNB3, MTTP, COL28A1, ARAP1, ACOT7, CTNND2, SYNJ2BP, PDE2A, CITED2, PSD3, P2RX7, NPC2, TMEM97

Column: srep19429-s4.xls-tg-go-Unnamed_27
Caption: Supplementary dataset 3
Genes (82): SCN1A, PLCE1, SOAT2, CAV3, IFNG, MMP11, P2RX4, PEX7, APOH, KIT, NISCH, ABHD5, VCAM1, ATP2C1, KCNG1, KCNH8, MTPN, APOB, ST8SIA3, ACSM3, COL5A1, PRKAB2, KCNJ6, ATP2B2, GABRB3, POR, CTNNB1, BICD1, F2RL1, CTNND2, CDH2, FBLN1, FGF12, PTGS2, ABCA1, LDLR, CREBL2, CRIPTO, ATP10D, GRIN2B, HOMER1, CACNA2D3, CST3, EPN2, ARHGDIB, LPCAT1, FGF2, PIGK, CRH, MPO, ANGPT2, CACNB4, KCNMA1, RACK1, FTCDNL1, ANGPT1, PCYT1A, ARHGEF3, PABPN1, SORT1, SESTD1, MAPT, LIPE, APOC2, ENDOU, ACACA, AKT2, TGFBR3, RCBTB2, SNCAIP, AHI1, MMP3, ITPR2, CREB1, ADCY4, KCNJ5, FICD, PON1, SAA2, CHST12, CPT1A, TNF

Column: srep19429-s4.xls-tg-go-Unnamed_28
Caption: Supplementary dataset 3
Genes (80): FGG, CDK5R1, CPS1, PIGQ, PLG, NR1H3, ARHGEF12, LDLR, NECTIN1, KCNB2, P2RX6, AGFG1, ADCY2, MSR1, ADD1, KCNH8, EFNB2, CAV3, APOA2, PLSCR3, GRM7, PLA2G5, STAB2, PTCH1, AKT1, CACNG5, HACL1, LIN7A, ANG, TRIB3, INS, LPCAT1, NLGN1, DRD1, FABP3, ST6GALNAC5, SLC6A3, TNFAIP6, PPARA, CADPS, CHST12, KCNG4, DISP3, PRKAA1, ITPR3, ACHE, ELOVL5, APOC2, KCNJ5, ADRA2A, SH3GL2, MYO5A, PLEKHG7, CIDEA, KCNU1, LDLRAP1, CACNB2, CAMK1D, DOCK10, COL15A1, PRKAG2, SGIP1, P3H2, ABCG1, APOC1, KCNJ6, ANXA1, SH3D19, PRKCA, CACNA2D3, CERCAM, ADAM15, SALL1, SRR, MCF2L, DISC1, NCKAP1L, NNMT, NTN4, BCL2

Column: srep19429-s4.xls-tg-go-Unnamed_29
Caption: Supplementary dataset 3
Genes (77): ADAMTS3, ITPR2, PNPLA6, STIM1, HTR3A, APBB1IP, LCAT, APOC1, MTOR, KCNG1, ST6GALNAC5, LPAR1, DRD2, ATAD1, GRM3, APOF, SOAT1, IL1B, MGLL, DISC1, ANG, PLD2, CHKA, OSBPL10, PRKCD, RABEP1, SNCA, ITPR3, ST6GALNAC1, ABCG1, HMCN1, CACNG5, CYP17A1, ITGA5, APBA3, AVP, IL10, RELN, PDE2A, PLA2G5, ADRB1, GRIP1, ABHD5, RYR1, KCNJ11, HNF4A, CHRNA1, NR1H2, PLEKHG1, MMP26, MRAS, CETP, ECHS1, KCNH8, COL13A1, FGF2, APOC2, PIGL, NEDD4, CREBL2, PCK1, NOTCH2, ID1, CPSF2, TMEM37, KCNS3, VEGFA, CTNND1, CEBPA, CNR1, ACACA, ITK, ARHGEF10, KCNB2, LIPG, LHCGR, GREM1

Column: srep19429-s4.xls-tg-go-Unnamed_30
Caption: Supplementary dataset 3
Genes (75): CXCL13, ACSM1, ACACA, TYSND1, APOC1, MLYCD, ADRA2A, LRP2, KCNJ6, ADCY5, CDS1, NOX4, CACNB4, GHSR, STX12, PDGFRB, STUB1, PTPN1, MSTN, FGF2, LAMA4, ARHGEF15, PLEKHG1, FGR, NLGN2, SHANK1, MPO, ST6GALNAC1, MGLL, NAV2, PRKAA2, PPARA, LYST, TGFBR3, FHL2, SGK2, SERPINE1, MMP2, LPCAT1, HLA-E, NEDD4L, SYK, SRGN, ATP2C1, APOL3, PRICKLE1, PPT1, KCNMA1, PLCG1, RYR1, ABHD5, APOA2, SELE, THOC7, ITSN2, KCNU1, CACNG2, PSD3, HCN4, CPS1, GABRB3, LFNG, CACNB3, CEL, FREM1, AVP, CD36, PNLIPRP2, AVPR1A, DLGAP3, LCAT, BCL6, GABRB1, COL1A2, PROX1

Column: srep19429-s4.xls-tg-go-Unnamed_31
Caption: Supplementary dataset 3
Genes (75): CACNB2, FGFR4, ASGR2, SELP, ACSL6, PRKAA2, NR1H3, CAB39, LIN7A, PREX2, CNKSR1, KCNJ5, CLIC1, PTGER4, NCBP2, CHRNA10, EPHA8, CACNB3, PRKAG2, RHOC, PLA2G4B, P2RX7, PCSK9, MUSK, KCND3, LCAT, ADAP2, TNFAIP6, SCN2B, ARHGAP31, GOLIM4, PRSS2, COL5A3, INSR, SAA4, CHRNB4, NR1H2, GRIN2B, CPS1, EPN2, NALCN, ARL1, APOA2, PVR, HNRNPK, ATP8B3, FGF1, CAV3, CCL21, MAPK13, RALGPS1, GPX1, ADCY4, LFNG, STEAP2, LPIN1, ABCG1, GABRB3, PCK1, RAC1, ABCA4, COL4A3, MDK, AFP, SCYL2, SIRT1, PIGS, CIDEA, RSPO4, KCNG1, KCNB2, SHANK1, EHD1, GABRB1, APOC2

Column: srep19429-s4.xls-tg-go-Unnamed_32
Caption: Supplementary dataset 3
Genes (69): PNLIPRP2, ITPR2, RPH3A, LIPC, NR1H3, KCNJ6, TWIST1, MMP19, ANGPT1, INSIG2, PCK1, IL1A, SCN4B, GATA2, TNS4, PRKCA, APOH, GRM3, DLGAP1, CAV3, STEAP2, CDH1, ARHGAP29, STAT5A, CYP7A1, ACSL5, PLA2G5, WNK2, USP5, SOAT2, ZAP70, APOC2, RAB5B, CHRNA5, COL25A1, SAA4, MLXIPL, RHBDF1, LIN7A, GH1, RER1, PLCE1, SYNJ2BP, RASGRF2, NEU3, ARHGEF3, KCNMA1, ASPH, PCSK9, KCNJ5, CACNA2D2, ITGB5, HCN4, KCNC1, KCNJ11, FBLN7, DRD2, KIT, VLDLR, CAV1, DDR1, ARHGEF15, GATM, KCNG4, CPSF3, ITPR3, ABCG1, RASGRF1, FREM2

Column: srep19429-s4.xls-tg-go-Unnamed_33
Caption: Supplementary dataset 3
Genes (71): LRP10, CAV3, RER1, VIT, LSR, CACNB4, RHOU, ADRA1B, APOA2, RYR2, PNLIPRP2, AHI1, GRM3, VCL, LCP1, LAMC3, ST6GALNAC2, ACSL6, WNK2, PPP1R9A, PPARGC1A, GRIN2A, JPH4, TNXB, ITPR2, ANGPTL3, ZDHHC2, THOC1, ITGB1, LPIN1, RGL3, RAC1, KCNJ11, KCNJ5, NR5A1, LDLRAP1, TMEM37, ACTN4, KCNT1, KCNS3, PCSK9, LPIN2, LCK, ARHGAP5, AKT1, WNT3A, PRKAA1, BTN2A2, GSN, CACNB3, KCNU1, APOM, VTN, BCL6, MMP1, SGIP1, PSD4, KCNN4, GPIHBP1, STAT5A, NAV2, PLA2R1, TBCD, LIPC, KCNB2, APOH, LCAT, TNF, STARD3, CATSPERG, GRM7

Column: srep19429-s4.xls-tg-go-Unnamed_34
Caption: Supplementary dataset 3
Genes (68): SELE, ADRA2C, BCL2, RAPGEF1, JPH1, FGFR4, CACNB4, LPAR1, CCL5, LEF1, NRXN1, GLE1, GRIN2B, PCTP, KCNJ11, RSPO3, MYO1E, LRP10, PDGFB, PRKAB1, MMP10, INS, ACTN4, CLCN2, MOGAT2, ST6GALNAC2, SMPDL3A, ANG, CCL19, IL1A, PCSK9, LDLR, AJAP1, SLC39A6, SERPINE1, GRIN3A, APOB, MAPKAPK5, EGFR, APOC1, LAMB4, SAA1, SYNJ1, KCNG3, ACSL6, RASGRF1, ADRB2, KCNG4, APOL1, HCN4, PIK3R1, LSR, GABRB1, ARHGEF11, ARHGAP32, APOA2, ABR, TRPV1, ATP10B, COL5A1, C3, CSGALNACT2, AXIN1, KCNMA1, ITK, SCARB1, KCNG1, CNEP1R1

Column: srep19429-s4.xls-tg-go-Unnamed_35
Caption: Supplementary dataset 3
Genes (66): ACACA, CPS1, KCND3, CCKAR, APOL3, ITPR3, LIPG, KCNU1, MUSK, ARHGAP1, KCNQ2, HRH1, SHOC2, FXYD5, CLIC1, ARHGEF37, CLSTN1, SLC27A1, KCNS3, ATAD1, VAV2, CACNG5, MMP13, PLA2G4A, PCSK9, INHBA, APOC1, FKBP1B, NLGN1, TMEM97, ATP2A1, IGF1, FERMT3, SELE, LAD1, IRS2, JPH1, CLEC3B, NPC2, PDGFB, LIPC, AATF, HPR, CSGALNACT2, IL1B, TAP1, ACER2, KCNG4, PLD2, ABR, DLGAP1, ALDOB, SIRT1, AGPAT5, GRIN2B, DHX38, FGF12, GAS6, ANG, C1QTNF5, ENO3, SAA1, RIN2, SCARB1, LPIN2, GLUD1

Column: srep19429-s4.xls-tg-go-Unnamed_36
Caption: Supplementary dataset 3
Genes (68): MYO9B, APOC1, RAB27A, ANO4, CD81, APP, ACER2, TRPC7, CPS1, CLU, ANGPT1, DMBT1, THBS2, AKT1, LPIN2, ROCK1, MT3, VTN, CDC40, PIGN, EXOC4, PLA2G10, INHBA, SHANK2, KCNIP4, FGD5, PALLD, KCNV2, COL21A1, VIT, TRPC1, DAPK1, KCND3, KCNG1, NLGN1, ACSM3, CETP, EHD1, ARL1, RYR1, MAPK1, YWHAE, KCNS3, ITPR3, SCARB1, MTOR, VAV2, PTCH1, SERPINE1, ARHGEF3, KCNJ5, TRAM2, MOGAT2, IL6, NGF, SREBF1, PRKCD, PRICKLE1, DLGAP1, CHRNA10, PTX3, APOLD1, FGFR1, STIM2, INSIG2, HPR, TLR1, ABO

Column: srep19429-s4.xls-tg-go-Unnamed_37
Caption: Supplementary dataset 3
Genes (67): ARHGEF3, CACNG3, RYR2, FBN2, LEP, AHSG, CUX1, ARHGAP32, DISP3, PLAUR, ABO, PGLYRP2, KIT, CACNG2, KCNG1, ADRB2, NINJ1, APOA2, MOGAT2, HCN4, CLU, PRKAA2, PCK1, PACSIN3, RYR1, SDCBP, MTMR2, NEDD4, PLEKHG7, AVPR1A, WNT4, LRFN2, PLCB2, SFTPA1, NEDD9, LDLRAP1, EDNRA, AGPAT5, PGF, DRD2, KCNAB2, SHANK1, KCNK12, PLEKHG6, AKR1C3, STAT5B, IRS1, ZP3, EGFR, USH2A, TNK2, COL5A1, ANXA1, KCNJ11, CACNB2, PNLIPRP2, GRM7, SREBF1, THOC5, APOBR, TUB, CACNA2D2, G3BP1, DAPK1, TMEM37, CETP, RACK1

Column: srep19429-s4.xls-tg-go-Unnamed_38
Caption: Supplementary dataset 3
Genes (67): NTN1, PNLIPRP2, CUX1, HYAL2, DRD5, CBLL1, APOLD1, PDE2A, KCNC1, ANG, LDLR, SIRT1, CAV3, LCLAT1, CACNB4, RYR2, GPIHBP1, SOAT1, ANGPTL3, ARHGEF10, HNF4A, APOC2, GRIN2B, KCND3, PPP2R5A, ADORA3, NCS1, ABCG5, ATP8B2, CACNG3, CBL, HNRNPK, LILRB1, PREX1, CD209, PDE1A, ZP3, RHOU, MBOAT4, ACADVL, GRIN2A, KCNC4, FGF12, COL13A1, ST8SIA4, MMP11, SHANK2, APOBR, HIF1A, ADAM15, RHOG, SCN2B, CLCN2, PDE3B, MCEE, PLEKHG7, USP5, MLXIPL, CACNG2, CPS1, VEGFA, AGPAT5, DOK1, CHRNA3, SRSF5, F7, ITGAL

Column: srep19429-s4.xls-tg-go-Unnamed_39
Caption: Supplementary dataset 3
Genes (65): CYP17A1, PIGC, GH1, SIRT1, AGPAT1, PTK2, NPNT, LCLAT1, KCNH1, CXCL13, PLCG2, NLGN2, FREM3, CAV1, SCN4B, ARHGEF10, ADRA1B, CALCA, WNK2, PPT1, INSIG2, GRIN3A, PDIA2, FABP4, KCNU1, RHOA, FGF10, LRRC32, CAMK1D, ITSN2, ARHGAP26, PTCH1, ACSM2A, EIF4E, PICALM, DRD2, ST8SIA4, SCN4A, APOC2, TRIO, SCN2B, NCS1, FABP1, ATP2A1, TNF, KCNT1, CCND1, TYMS, KCNIP4, ATP11B, PRKAR2B, TRPV1, TRPC3, LRP6, MAPK11, MTTP, VCAM1, EGFR, ERC2, ADAM15, FGR, EIF2AK3, AKAP1, HTR3B, THBS2

Column: srep19429-s4.xls-tg-go-Unnamed_40
Caption: Supplementary dataset 3
Genes (65): KCNG3, FUT2, INSIG2, PCP2, APOF, SMOC1, ARHGAP32, CTNNA1, PDIA6, INS, MPO, PGAP3, NUP107, AXIN1, KCNK12, PCCB, GPAM, ATP11A, WNT7A, NR1H3, ATP2C2, PDGFRA, NLGN2, PACSIN1, PRKAA2, SERPINH1, APOA2, ITGAV, MKI67, NCF4, NDRG1, WNT3A, ARHGEF28, PREX2, ACTN4, GRIN2B, DKK3, LDLR, SLCO2A1, C1QTNF2, CHRNA10, ABCG5, PGLYRP2, COL12A1, SELPLG, GNA12, ANG, KCNG4, CNGB3, SCN4B, CACNB3, DRD1, CHRD, ELOVL2, HRH1, KCNG1, KCNB1, CETP, PLCG2, RSPO4, DRD2, PLA2G1B, SRCIN1, TRIB2, TRPM8

Column: srep19429-s4.xls-tg-go-Unnamed_41
Caption: Supplementary dataset 3
Genes (62): KCNC1, COL3A1, GABRB3, VWC2, CACNG5, PLA2G4E, PCSK9, KCNJ13, REST, BRCA1, TJP1, CACNG3, MTTP, SPNS2, LIF, ARHGAP26, CPE, APOF, IFNG, ACSL6, STXBP2, APOE, SLC46A1, KCNS3, TULP1, GPAT4, SRCIN1, GNS, FGD3, RASGEF1C, ADORA1, CBLB, PLEKHA8, APOC2, TM4SF4, ECM2, THOC6, NGF, COL1A1, CPT1A, KCNQ2, GABRR2, LCAT, CACNG2, COL13A1, EHD4, TRPM3, ZP3, SIRT1, CETP, PLCG2, PDE1B, CELSR1, ACER3, MLXIPL, DLG2, JPH1, FUT2, PCTP, CLSTN1, KCNT1, SLC39A2

Column: srep19429-s4.xls-tg-go-Unnamed_42
Caption: Supplementary dataset 3
Genes (65): DOCK7, RAPGEF4, TRPA1, ACER3, ADRB3, LCAT, ST3GAL4, ATXN2, TGFBR1, PRKAB2, SIRT1, TRPC7, TAX1BP3, RAE1, NPC1, LAMA2, CAMK2A, ACSM1, CACNA2D2, DSP, PTPRC, CATSPERG, COL18A1, KCNT1, ATP9A, TNF, LMF1, PTPN1, SHANK2, PRKAA1, ATP11A, PKD2, SCN2B, KCNAB3, INA, AGPAT1, CACNB4, DLG2, CAV1, HRAS, PITPNA, PLCB2, PTGS2, FBLN7, APOL2, JUP, GRM7, CXCL13, HTR3A, NLGN1, MMP26, PCCA, PNPLA2, CTDNEP1, PICALM, ITSN2, ZP3, CCT8L2, IGF1, CYP19A1, DGAT2, ADIPOQ, PCSK9, CHRNA10, TH

Column: srep19429-s4.xls-tg-go-Unnamed_43
Caption: Supplementary dataset 3
Genes (62): MBL2, SPNS2, PLA2G7, GLTPD2, BET1L, RYR2, DAPK1, CDC42EP4, TRIB3, REST, LPIN2, AKT1, CEL, CCL19, CLSTN2, RASGRF2, SOAT2, WNT10B, CD1D, NLRP3, RYR1, INS, NUP160, PCSK9, COL22A1, PDGFRA, ATP4A, ACTN4, PRKAA1, LRFN2, ELOVL2, OSBPL7, SIRT1, ST3GAL4, NRP1, MAPK1, BCL11B, SCN4B, ATP2A1, EGFLAM, AKT2, KCNV2, HEXA, CPT1A, PKD2, CACNG3, FERMT2, ITSN1, HCN4, PREX2, JPH3, G6PC1, PDE1A, APOA2, GCLC, RSPO4, AGPAT1, ANXA1, ADRA2B, KCNG4, RHOJ, TRPV1

Column: srep19429-s4.xls-tg-go-Unnamed_44
Caption: Supplementary dataset 3
Genes (62): APOC2, APOM, PPAT, VTN, HBEGF, CHRNA3, BRCA1, LCAT, MOGAT2, LPIN2, CHRNB4, GRIK1, EPN2, ATP9A, PRKAR2B, PIGW, DHH, CACNG3, BET1L, CAV1, APOD, ACLY, GNS, TNC, FLT1, KCNK5, PRSS2, GABRB1, GRIN2A, NGEF, NID2, INS, ABR, ATP1B2, GRIN2B, LIMK1, SFTPD, HADHA, TRPV1, CNTNAP2, KCND3, NLGN1, CDIPT, NRXN1, ROPN1B, SORBS1, A4GALT, RASA3, NDFIP1, KCNG4, PPARA, ACSL1, ELOVL2, KCNK2, NECTIN3, DKK1, GPAT4, RBM8A, B2M, DOCK7, DAB2, ABCA2

Column: srep19429-s4.xls-tg-go-Unnamed_45
Caption: Supplementary dataset 3
Genes (64): ARHGEF4, PACSIN3, DRD3, PTGES, ACADL, PLA2G1B, CHRNA5, COL9A2, OSBPL7, AVP, AKAP1, ANO5, CHST5, NCS1, CCNE1, ARF6, ALMS1, RASGRF2, LIPI, PLD2, GPAT4, IL1B, PKD2, MOGAT2, NOTCH3, KCNAB2, ATP9B, CACNB2, KCNS3, JPH3, PIK3C2B, CACNG5, CHRNA3, SUMO2, KCNC2, NPTN, IGF2, GAB2, CAV1, FGFR1, ACSL5, ROCK1, DPM1, FBLN7, RSPO3, AADAC, SRSF4, ST3GAL3, NOD2, HNF4A, RELL2, OXTR, APOM, KCNG3, SDC1, RALBP1, AGPAT5, PTH, ID1, ATP10D, ATP2C2, ABL2, RYR2, GRIN3A

Column: srep19429-s4.xls-tg-go-Unnamed_46
Caption: Supplementary dataset 3
Genes (58): KCNC1, SMG7, CPT1A, KCNS3, KCNA6, GRIN2A, GATA2, POR, APOA2, ZDHHC21, PLAU, PPARG, AGPAT5, ABHD5, APOB, CATSPER4, JPH2, ACOX3, DLGAP2, KCNQ2, PLA2G4A, KCNC4, DGAT1, ACACB, ST8SIA1, TRPM8, KCNG3, CD226, LAMB1, NRXN1, FLOT2, ERBIN, ADCY1, BICD1, RHOD, DRD3, FGF14, PRKAA1, GRM7, HIF1A, CACNG5, HNF4A, PPARA, SHH, DOCK6, CAV1, TEK, SLC11A1, PRKCD, A4GALT, LCLAT1, SRCIN1, ECT2L, NR1H2, CDKN1A, PLXNB2, NLGN2, NLRP3

Column: srep19429-s4.xls-tg-go-Unnamed_47
Caption: Supplementary dataset 3
Genes (58): KCNH1, SOAT1, PLA2G15, DRD3, CFTR, CAMSAP3, CCL21, CPSF1, TRPM3, TRPM7, UGT1A8, ADAMTS1, ST3GAL2, KCNQ4, DLG2, PLCG2, PODXL2, KCNQ2, HCN4, CDC42EP5, PIN1, RGL3, ACSL1, ACLY, NRP2, SGIP1, ZFP36, CTNNAL1, MCF2L, TRPC7, SCN4A, POR, PLSCR1, DGAT1, CCT8L2, RASGRP4, CPT1A, BMP6, CLTA, NR3C1, PRKAA2, LCLAT1, NCKAP1L, ARHGEF37, VTN, CCN1, APOH, CACNA1I, DLGAP2, ST3GAL3, INSIG2, ATP10D, SIRT1, ABL1, CXADR, ANO3, NMT1, COL5A1

Column: srep19429-s4.xls-tg-go-Unnamed_48
Caption: Supplementary dataset 3
Genes (55): ACSL5, NCKAP1L, KCTD16, ST8SIA1, LILRB2, KCNE4, KIT, TYSND1, ADCY9, CHRNA10, ARHGAP8, THBS4, ST3GAL5, APOB, GPIHBP1, CLIP3, JPH2, PRUNE1, SOX17, CXCL12, RSPO1, KCND3, SLC27A1, HACD3, PLCE1, SPOCK1, RYR1, ACACB, GLTP, GRIN2B, CACNB3, SELE, PEX2, KNDC1, ADM, PDE1B, ACLY, KCNV2, NR1H3, ZP3, ABR, SUPV3L1, NXF1, KCNMB3, GRIN3A, TRPA1, NRXN1, CETP, CLEC3B, REST, AKT1, PHYH, RSPO3, ALDH9A1, INSIG2

Column: srep19429-s4.xls-tg-go-Unnamed_49
Caption: Supplementary dataset 3
Genes (56): ACE, TXN, SHH, JPH3, GM2A, FGD5, KCNK5, CETP, KCNIP4, COL13A1, NUP214, DRD3, ABR, CNTN2, CLSTN2, CDK2, CAMK4, CACNB2, ITGB4, CFTR, P2RX4, CACNG3, FBXO22, INSIG2, CFL1, MAPK1, GREM1, PCOLCE2, CERT1, HTR3B, ST3GAL2, LMF1, APP, SLC25A20, GRIN2A, ARHGEF37, UBR1, KCNG2, DGAT1, VIP, ADRB1, PPP1CB, APOE, F2RL1, PKD2, CACNA1I, SHC1, PPARA, PPT1, MTOR, KCNT1, ACSL5, RASGRP4, TBC1D2, MFNG, MALL

Column: srep19429-s4.xls-tg-go-Unnamed_50
Caption: Supplementary dataset 3
Genes (58): ACSL1, ENTPD1, PODXL2, CALM2, AVPR1A, NSF, CACNB4, BAK1, SIRT1, NR3C1, KCND2, AKT1, B4GALNT1, KCNAB2, GPIHBP1, RSPO1, CDC42EP1, AKR1C1, PCOLCE, CHRNG, TRIB2, GRIN2A, PDGFRA, GABRR2, ADRB1, PPP1CA, PSEN1, ANGPT1, DENND1B, RNPS1, TRPV1, INSR, PLEKHG6, CCBE1, ARHGEF7, HADHB, PGF, TWIST1, SARAF, CUL5, TXN, PTEN, KCNC1, VAMP2, GRIN3A, KCNB1, ST3GAL5, KCNC4, NGF, LHCGR, RASA3, DGAT1, NPC1, CXCL12, PLEKHA7, PIGH, CACNB2, LIPG

Column: srep19429-s4.xls-tg-go-Unnamed_51
Caption: Supplementary dataset 3
Genes (58): AGPAT2, ADRB1, ADCY8, KCNG3, FABP1, SSPN, MINK1, IRS2, KCNK12, RASA3, APC, FFAR4, SCN4A, AGPAT1, ACE, SIRT1, SHANK1, ARHGEF1, FGFR1, RFNG, COL27A1, INS, NEDD4L, TRPM8, MFNG, SOCS5, FLT1, ACACB, PKDREJ, PREX1, KCNC4, FGD5, KCNH7, CLEC3B, KCNH1, RND1, ANG, ABCG1, CHRNA3, CHRM3, JPH2, KSR1, APOL4, APOB, MED1, BMP5, SRSF3, PKD2, PLEKHG4B, FGF1, MERTK, NID1, CPT1A, ACSL1, PPT1, ANGPTL4, LAMTOR1, KCNJ13

Column: srep19429-s4.xls-tg-go-Unnamed_52
Caption: Supplementary dataset 3
Genes (58): TGFBI, APOB, CETP, ITGB3, HTR3A, SARAF, AHSG, CPT1B, APP, SCN5A, TRPM3, P2RX1, KCNJ12, JPH3, PEX5, EHD1, BARD1, AGPAT1, ELOVL2, GNA13, ECT2, CCL23, PEX5L, CATSPER4, LPA, WNT1, APOA2, PPP1CB, VANGL2, TECR, TBXA2R, KCNH1, KCNQ2, CACNB3, CACNG5, POR, VTN, MAPK8IP2, NTN4, SLC39A13, B4GALNT1, MAGOH, HYAL2, CREBL2, AVPR1A, KCNC1, LRP5, OSBPL3, CTLA4, SYDE2, PLK3, C1QTNF2, KCNAB3, SORBS1, PCSK9, SIRT1, LHCGR, MYH10

Column: srep19429-s4.xls-tg-go-Unnamed_53
Caption: Supplementary dataset 3
Genes (56): KCNMB3, PLSCR2, PGF, ABCG1, FGR, ITGB5, APOC1, APOC2, ADAMTS1, DMGDH, GRIA1, SYNJ2BP, ACOX2, MINK1, NR0B2, HMCN1, CACNA1I, DLGAP2, TRIO, TRPM7, KCNIP1, CHRNB4, CACNG5, ELOVL2, AGPAT4, TRPA1, SCN4A, ABCA12, NRAS, TNK2, PPP1CB, APLP1, PRKAA1, LDLRAP1, RFNG, PLEKHG6, CPT1A, ATP12A, FGD4, CD36, ATG14, BMP1, GRIN3A, GNAQ, EIF5A, CACNA1E, VCAN, FGFR1, CTNNB1, KCNT1, KCNK6, NRXN1, FAR1, PPP1CA, MTOR, GRID2

Column: srep19429-s4.xls-tg-go-Unnamed_54
Caption: Supplementary dataset 3
Genes (54): ACER1, THBS2, CACNA1C, ANGPTL3, ANG, KCTD16, APOM, DRD3, UGT1A1, APOL1, SPATA13, CDK5R1, GPAT4, KCNV2, PPP1CA, CPTP, ARHGEF28, AGPAT2, MAPK8IP2, CACNB4, NRDC, THBS4, AHI1, IRS1, KCNMB3, ACSL5, DGAT2, GCLC, ADCY1, KCNH2, AVPR1A, SEC61A1, FGFR2, GABRR3, OSBPL3, CHRNA5, LPCAT1, LAMA4, REST, CACNB3, SLC22A4, CBL, FAR1, FGF9, LDLRAP1, LASP1, FYTTD1, CATSPER3, CHST2, P2RX4, CACNG3, SRC, DIS3, MTHFS

Column: srep19429-s4.xls-tg-go-Unnamed_55
Caption: Supplementary dataset 3
Genes (53): TEK, BAAT, HCN1, ALS2CL, AKR1B10, FBN1, SCAP, FGR, HYAL2, GPX3, KCNK2, CAV1, BCR, ACADVL, AGPAT2, PLCE1, KCNT1, THBS1, FGD3, PKD2, LRP1, TECR, ATP2A1, DDX19B, P4HA3, JPH2, KCNAB2, APOL3, SLC39A13, MAPK15, CACNA1D, FABP4, PRKCD, SLC30A5, CHODL, JPH3, ABCA12, ARHGDIG, RASGRP4, HTR3B, ADIPOQ, SUMO1, ADAM8, CACNA1E, IGF2R, GRIN2A, C3, EPHA8, PEX5L, NPC2, RFT1, LRRC7, GPAT4

Column: srep19429-s4.xls-tg-go-Unnamed_56
Caption: Supplementary dataset 3
Genes (53): PITPNB, SLC19A3, SOAT2, SHANK1, APOL1, ACADVL, ERBB2, SRSF10, ZDHHC17, MIB1, CACNA1I, VCAN, CACNA1C, ATIC, CNIH3, CUL5, TMEM37, RYR1, TP53, SYT2, LIMK1, SH3GL2, COL24A1, SOD3, KCNJ13, TIMP3, CAT, LHCGR, ADCYAP1R1, STAB1, UGT1A9, CNTNAP2, NLGN1, PSEN1, FGF1, DGKD, KCNK7, DAB2, PLEKHG5, KCNB1, CYTH4, ADCY9, NRXN2, KCNS1, PLA2G1B, CPT1A, PRKAA1, GABRR2, RASA3, PACSIN1, LDLR, TECR, CAV1

Column: srep19429-s4.xls-tg-go-Unnamed_57
Caption: Supplementary dataset 3
Genes (50): ATAD1, ITGAV, JPH2, PROX1, GRIN3A, MAP6D1, FGFR3, EHD4, KCNJ13, KCNC2, RASSF1, SUMO2, RYR2, APOL3, COL4A3, ACSL5, NR1H3, KCNE2, PREX1, GRIN2A, CACNB4, DGKD, JPH3, PHKG2, FBXO45, SSPN, IRS2, ACLY, FABP1, PLD2, CACNA1D, DDX39A, SLC27A6, CHRD, ITSN1, THBS2, SLIT2, P3H2, CXCL12, NR4A3, HTR1D, PITPNM1, PIP5K1C, PPT1, CPT1A, NOD2, APOC1, FARP2, TUSC3, CDS2

Column: srep19429-s4.xls-tg-go-Unnamed_58
Caption: Supplementary dataset 3
Genes (53): PKD2, TWIST1, ADRB1, CACNA2D2, PRAM1, NCKAP1L, TRPV6, AKAP6, P2RX5, TNK2, LRRC7, ANO8, ENPP2, ADRA1A, PTX3, PRKCD, CHODL, CNEP1R1, CHRNA4, FREM2, ACSL5, KCNH5, GABBR1, CALM2, ECM2, SLC27A5, APOB, PLA2G10, SERPIND1, SERPINE1, APOE, IQSEC1, EPS15, KCNC4, PRKAA1, CDS2, KCNA6, ACLY, CCL2, CATSPER4, PLA2G1B, ITGA6, KCNAB3, SRSF2, PNLIP, AGPAT4, ABCG1, SLC8A2, CRKL, HTR3A, RASGEF1B, PPARG, CNIH3

Column: srep19429-s4.xls-tg-go-Unnamed_59
Caption: Supplementary dataset 3
Genes (51): KCNQ4, SLC25A1, NUB1, KCNIP1, PTK2, GRIK1, ACADL, PLA2G4A, DGAT1, ZFP36, STAB1, MPPE1, KCNH1, USF1, INPP5B, PPARGC1A, NCS1, ADIPOQ, KCNG3, AGRN, LCAT, ITGAV, ABCA4, SCN3A, P2RX1, CATSPER4, CDK1, SLC27A6, PICALM, AGPAT4, CHRNB3, ATP8B3, TRIO, GLP1R, COLEC12, CALY, PTGS2, KCNJ10, CAMK4, ACSL5, SRSF1, CHRNB4, MAMDC2, ANO6, SLC22A4, SARAF, NOX4, TUB, RAPGEF5, EDNRA, ADAMTS8

Column: srep19429-s4.xls-tg-go-Unnamed_60
Caption: Supplementary dataset 3
Genes (50): SCN5A, MAPKAPK2, HCK, KCNQ2, STUB1, APOL2, IRS2, APOB, MINK1, MTHFR, SUPV3L1, KCNK2, CACNA1S, TRPM7, SFTPA2, NET1, LPXN, CHRD, CALM2, AAMP, GRIA4, ACTN4, ACSL1, KCNJ9, FABP4, NPC1, JPH2, ANXA1, CACNA1I, DGAT1, KCNE4, DAG1, CHRNA5, ARHGEF28, GRM1, ITGB1, PANX1, REST, CHRNA3, GPX1, PNLIP, STAR, SLC22A4, NMT2, LTBP4, NLGN1, MMUT, CCL21, PLCG1, ARAP3

Column: srep19429-s4.xls-tg-go-Unnamed_61
Caption: Supplementary dataset 3
Genes (50): MAPK8IP2, CHRNG, GRIN2A, ALDH1L2, APLP1, MAPK14, CBLL1, TNFAIP1, KCNC2, PTPRC, HCN3, KCNG2, APOB, EFEMP2, REST, LIPF, KCNK2, CALR, APOC4, COL11A2, CNEP1R1, ARHGEF10L, RAPGEF4, IL1A, CACNG3, ECM2, ZDHHC7, FBXO22, ABCA4, GLP1R, GALC, P2RX1, CAT, ATP2A3, KCNG3, ACSL1, MYO1E, NLGN1, PRKCD, CPT2, FGD3, FABP4, TRPV3, APOE, HOMER1, G6PC1, ADCY3, CACNG5, PRKAB2, ADCY8

Column: srep19429-s4.xls-tg-go-Unnamed_62
Caption: Supplementary dataset 3
Genes (51): MMUT, KCNK7, ARHGAP15, KCNQ2, SHANK1, PTEN, FBXO45, ACADL, CACNA1E, CLIP3, COL19A1, WNT4, ASIC5, KCNT2, CACNA1S, APOC1, G6PC1, MAMDC2, OSBPL11, PACSIN3, ARHGDIB, COLQ, SLC24A2, DLG4, NRP1, EHD3, TNF, JPH3, NR5A1, AVPR1A, CFHR4, APOB, ARHGEF33, BIN1, ABCA2, COP1, GOPC, FSTL1, PLA2G4A, KCNV2, KCND2, CAT, PPP1CB, MDM2, AVPR1B, UGT1A7, PKD2, HERC2, CATSPER3, CACNA1I, ABL2

Column: srep19429-s4.xls-tg-go-Unnamed_63
Caption: Supplementary dataset 3
Genes (49): RIMS2, MASTL, IGF2BP1, WASL, APOL2, PPP1CA, PPT1, AHCYL1, CRP, CACNA1C, GRIA1, TINAG, KCNV2, ALMS1, DRD3, FMN1, PPP1CB, CHRM5, FGF9, FGFR3, PDGFB, HACE1, CATSPER1, MS4A2, RAPGEF4, EMILIN1, HOMER1, KCNJ3, ARHGEF11, HAO1, FABP3, APOC1, KCNK5, SLC8A3, CNST, IRS1, SCN2A, NTRK2, KCNC2, KCNB1, MYO6, KCNH7, HBEGF, LTBP4, PRKCD, CUL5, GJA1, AKT2, WNT4

Column: srep19429-s4.xls-tg-go-Unnamed_64
Caption: Supplementary dataset 3
Genes (50): GNAQ, GCLC, KCNJ13, JPH2, DHCR7, KCNA2, ALMS1, LIPI, GABRG1, GRIN3A, PCTP, PTPRC, GAS6, APOB, CRISPLD2, PPP1CA, RBP4, UVRAG, SOCS5, MCF2L, PGAP2, KCNA6, GAK, SLC25A1, HRH1, STX1A, GABBR1, KCNAB2, MYO5A, LAMC3, AGPAT2, ALS2, NDFIP1, CDC42, GABRR2, CATSPER3, CACNA1S, LAMA5, CACNA1E, ITGAV, NMUR2, NGEF, PRKAB2, GRID2, APOA2, KCNK13, PRKAG3, BCAR3, HLA-G, DLG4

Column: srep19429-s4.xls-tg-go-Unnamed_65
Caption: Supplementary dataset 3
Genes (50): ATG7, LOX, CACNA1C, OSBPL11, PLEKHG2, CYTH3, VDR, SLC8A2, LRRC7, AHCYL1, CD81, DENND1A, GPAM, SLC25A1, GNA15, PIN1, KCNAB3, WNT4, GPX1, AGPAT2, CD47, CYP19A1, FGFBP1, SYNE2, KCNK10, CNGA4, SPARC, NRP1, APOC2, KCNA6, ATP10B, ADRB1, FABP1, APOD, CHRNB4, RYR1, FGF14, KCNQ4, NCS1, CACNA1D, LRP1, AGPS, APOA2, KCNC3, PLA2G4A, PLK3, DLG4, TULP1, LDLRAP1, HTR1E

Column: srep19429-s4.xls-tg-go-Unnamed_66
Caption: Supplementary dataset 3
Genes (51): CNIH3, CAV1, TRPM1, MTR, RIPK1, SDCBP, KCNH7, NRP2, HBEGF, TWIST1, CHRNA5, CACNA1E, ANG, LRP2, NLGN2, LIPF, KCNJ12, AVP, NETO1, TECR, APOF, CCKAR, CHRM5, DOCK1, PRKAA2, GRIN2A, PIGF, CD63, APOH, IL1B, KCNE4, GPX1, KCNJ8, PPP1CB, CTNND1, TSPO, ARHGEF4, GPAM, ATG14, ARHGEF16, REST, RAPGEF4, PPARG, P2RX1, CACNA1D, AGPS, HSPG2, PICALM, FGFR2, LRRK2, LPA

Column: srep19429-s4.xls-tg-go-Unnamed_67
Caption: Supplementary dataset 3
Genes (50): NLGN1, ITSN1, CWH43, LMLN, ECT2L, PGS1, KCNC4, MCU, TMEM38A, RSPO1, CROT, SOAT1, PARK7, GOPC, SMAD7, GRIA4, LIPI, CACNA1I, GHSR, MBL2, DRD3, PRKCD, TRPV6, KCNA10, GPR12, PDIA4, ITGAV, ELOVL4, CACNA1C, LIPF, HNRNPK, ANGPTL3, LAD1, CRHBP, CFTR, FABP2, TECR, HNF1A, RALGDS, PDGFRB, MCF2L2, SREBF1, SIK1, ADAMTS3, PTPRO, CAV1, KCNG2, SMC3, GRIK1, NRDC

Column: srep19429-s4.xls-tg-go-Unnamed_68
Caption: Supplementary dataset 3
Genes (49): PLA2G4D, ZP3, MYO5A, EPO, NRP1, RASIP1, ADCYAP1R1, CALM2, ANXA2, LZTS1, APOH, PGS1, GRK2, DGKD, TIAM1, FGF19, THBS2, KCNK6, SLC27A1, FGF1, CACNG1, FBXW7, COL1A2, STX1B, ERBB2, KCNQ4, ITGAV, ADAM8, STRADB, G6PC1, PIGP, KCND2, ATP2A3, CHRNG, SUMO1, PCOLCE2, PDIA4, CNTN2, LDLR, RBP4, CYTH1, GLRB, SCN3A, GH1, SFTPD, CHI3L1, KCNA5, KCNH1, MPP7

Column: srep19429-s4.xls-tg-go-Unnamed_69
Caption: Supplementary dataset 3
Genes (49): MFAP4, WNT3A, GRID2, KCNK2, RGL1, DOCK3, COL17A1, ATP2B4, KCNJ2, DNM2, TIPRL, G6PC1, MGST1, DYNLT1, HSPG2, FGF14, CATSPERB, PSEN1, KCNH7, CHRNA4, PTPRC, KCNH2, MOGAT3, OSBP2, CNKSR1, PEX2, FBXO45, KCNC4, CDS2, LDLR, GSK3B, CATSPER3, PKD2L1, PTK2, EGFLAM, SYK, PPP1CA, GLP1R, PLCB4, SCN5A, PRKAR1A, FLT3, HEXA, GTPBP1, BICD1, DGKD, PRKAG1, VDR, ABI3BP

Column: srep19429-s4.xls-tg-go-Unnamed_70
Caption: Supplementary dataset 3
Genes (49): FCER1G, ABL1, CACNA1S, ARHGAP27, KCNJ18, IRS2, RANBP10, PANX1, PNPLA2, NOD1, GABRR3, ATP10B, CACNG3, COL5A2, EVL, RAB35, AGPAT4, KCNK13, CCKAR, SLC8A2, TP53INP1, PSEN1, NGEF, ALMS1, LMF1, ABCA5, APOC1, NRP2, MALL, KCNH1, COL8A2, ADIPOQ, CHRNB3, VRK3, CACNA1D, IGF1, TXK, ATM, CHRNA7, CDS2, HCN1, NR1H2, CALHM1, KCNC2, CHRM5, GBA3, SERPINE2, STIM1, SLC8A3

Column: srep19429-s4.xls-tg-go-Unnamed_71
Caption: Supplementary dataset 3
Genes (48): CRHBP, AGPAT4, DHCR24, HDLBP, POSTN, SPACA3, SMPD1, RSPO1, AKAP6, ACTN2, DNMBP, GABBR1, SCNN1A, HOMER1, TRPV3, AKR1C1, FXYD3, RAPGEFL1, APOA2, SLC22A4, COL6A1, AP2M1, MCF2L, STRADA, TGFBR2, PRKAA2, ALMS1, DNAJB2, KCNK18, ZP3, CCL5, CACNA1E, SLC19A1, KCNK10, PLCG1, KCNS1, ITGA2B, CACFD1, CACNA1I, SLC27A5, CLCN7, PHKG2, LDLR, FGFR3, NOD2, APOC1, PDGFRA, NETO1

Column: srep19429-s4.xls-tg-go-Unnamed_72
Caption: Supplementary dataset 3
Genes (49): NCKAP1L, SCN2A, CACNG1, USF2, TRPV5, ADRA1A, RGL2, AIF1, CACNA1C, PKD2, COL6A6, CETP, FABP4, ADAM10, PCOLCE2, NCS1, LAMB2, ARHGEF4, APOA2, CHRNG, THRA, IFNG, SYK, KCNN2, PIGZ, SLC22A4, FASN, KCNJ12, CNGA4, CHN1, GABRA6, SCAP, CHRND, CASS4, NR1H3, HNF1A, FGFRL1, SLC24A2, GRIK1, EPO, PRKAR1B, STON1, DLG4, TWIST1, FAAH, GPAM, CCL19, PCOLCE, KCNJ14

Column: srep19429-s4.xls-tg-go-Unnamed_73
Caption: Supplementary dataset 3
Genes (49): KCNG2, IRS1, APOC1, SLC27A1, GREM1, GLRA1, GRIA1, CAT, EGFLAM, MLXIPL, YWHAH, GRM1, EGLN2, SLC11A1, KCNE2, SERPINC1, TMEM38A, GABRA1, KCTD12, KCNA6, PRKAR2A, SFTPA1, MS4A2, CATSPER1, RPS27A, DLG5, LIPG, AHCYL1, FITM2, CACNA1D, AKR1C3, PKD2L1, FABP4, RB1, USH2A, ELOVL4, PNPLA2, CCL2, COL8A1, PPP1CC, VAV1, KCNB1, SCN5A, ARHGEF7, KCNH6, FGFR1, GPAM, EDNRA, ECT2L

Column: srep19429-s4.xls-tg-go-Unnamed_74
Caption: Supplementary dataset 3
Genes (47): TRPV6, CLU, GOT2, COL6A5, CCL21, KCND2, CACNA1E, KCNK6, NOTCH1, SCP2, ATP1A1, ELOVL3, LONP2, STIM1, APOH, ANGPTL3, SESTD1, GNPAT, CHRNA9, LAMTOR1, ELOVL4, GRAP2, KCNMB3, NOD1, CCL23, MCF2L, KCNJ13, LZTS1, FGFR2, PTK2B, CAT, KCNH5, KCNE3, NDFIP2, ANGPTL4, NDUFAB1, GRB7, CACNA1S, MMRN2, AP2A2, KCNJ12, PLEKHG4B, SOS1, PRKACG, OSBP2, NLGN2, SLC8A3

Column: srep19429-s4.xls-tg-go-Unnamed_75
Caption: Supplementary dataset 3
Genes (46): APOC1, GNPAT, CATSPER1, GOPC, ACSL3, C6orf15, APC, KCNH2, CYBA, WTIP, FABP1, TPCN2, KCNAB3, ADAM9, TGFBR2, GRHL3, CACNA1C, APOH, SRD5A3, AXIN1, RHOC, ALB, KCNJ10, KNDC1, ITGAV, LRP5, BCR, ADCY6, ADAMTS1, RSPO1, TNF, CYTH3, CLIP3, CDKN2A, NTN1, PLCG1, PRKCD, FAIM2, MOGAT3, ABCA5, SERPINA5, SPNS3, CACNG3, TIMP2, SEC14L2, KCNV1

Column: srep19429-s4.xls-tg-go-Unnamed_76
Caption: Supplementary dataset 3
Genes (47): LTC4S, RAB5A, APOC1, NUB1, MAPKAPK3, EPHA5, GABRG2, KCNIP1, DENND1A, P2RX1, PEX5L, ATP11B, APOC2, MOGAT3, SLC3A2, F2RL1, PNPLA2, MADD, SCARA3, HCN1, APOB, PLCG1, APOA2, GRIN3B, ADCY3, AMN, KCNK15, ADCY7, KCNQ4, MINK1, JCAD, NEDD4L, CACNG1, CYP17A1, RIPK1, THBS4, ATP2B4, TAGAP, PCOLCE, CACNA1S, HDLBP, ENTPD2, HSPBP1, PRKACG, KCNF1, ASPH, INS
